Paper: PMC12144744
Source: Rummagene, which extracts columns of genes from supplementary tables. Genes are given as human symbols even where the study used another organism, and not in the table's order.

Column: 12944_2025_Article_2625.nxml-Table_2-Target
Genes (8): MMP12, CHI3L1, HMOX1, CXCL10, MMP7, CD163, MMP9, PLEK
